Gene lists read by software from the paper's tables and supplementary files (Rummagene). Names were converted to human gene symbols, whatever the organism studied; row order is not kept.

Genes (152): CD3D, PIGA, CRLS1, PTGS1, ADAM15, ALAD, SOX9, CCL13, ABCD1, FUCA1, ALDH1L1, POLD3, PLA2G10, GPR146, ACACA, QPRT, AKR1A1, AADAT, ELOVL6, PAH, RFK, TBX21, CYP11A1, AHCY, GBE1, GADL1, CYP2C9, GAPDH, GPD1L, ARG1, NCR1, OTC, BLK, NFS1, IL21R, UGDH, CBS, UNG, MDH1, KL, ACSS1, BST1, ATM, KDM6B, B3GALT1, MT-ND1, NEU1, EFNB3, CDK2, SIRT1, SDS, GLUD1, IDO1, CDKN2A, ICOS, PNPO, HPRT1, FGFR3, GFPT1, DBH, ANG, MTR, GGT7, GGCX, ABCA4, CHIA, AASS, MS4A2, PTPRC, ABCA1, ALDH1A1, CCR2, CAD, NUDT9, PIK3C3, GCH1, FOXP3, KLRF1, ANXA1, AKR1C1, POMT1, GLYCTK, AACS, TAT, CDK7, HYAL2, XYLT2, CTSW, LAG3, HK3, PAPSS1, HLA-A, CD79B, CLDN3, CKMT1A, SPTLC1, HAL, MX1, GOT1, FDFT1, CYP39A1, CD244, GALNT5, CSF3R, ALAS2, ATRIP, GAMT, H2AC13, B2M, DOLK, HLA-DPB1, GALM, CD163, TBXAS1, LPL, CD74, LILRA4, MPI, OXSM, BCAT2, CYP1A1, DDC, AMD1, PANK4, RAD50, ADSL, ACTA2, PARP2, ICOSLG, MTHFR, LIAS, MGAM, CD8A, SHMT1, CTH, ALDOA, DCN, AXL, ACAT2, CYP11B2, PLPP1, PDCD1LG2, XDH, CYP1A2, GLS2, CDO1, AGL, ACLY, CD274, CYP17A1, GZMA, HLA-DRA
Column: thnov10p7002s2.xlsx-S11-Unnamed_1
Caption: Supplementary tables  Click here for additional data file

Genes (148): POMT2, ACMSD, GATM, FLAD1, MMP9, KLRC1, HSD17B11, XYLT1, GUSB, KRT5, MYC, ALDH7A1, SDSL, VKORC1, HLA-A, ALPL, B2M, ACSS2, PIGH, CYP2D6, ABCD2, CD36, POLD3, AGPS, ALDH2, ROR2, NEU3, CDK4, MT-ND2, ADGRG1, SIRT2, CD68, CYP51A1, GOT2, PDCD1LG2, CLDN7, PGS1, ARG2, HLA-DRB1, MTR, ADH1A, MLH3, CYP11B1, TNFSF10, B3GNT5, GALNTL6, GOT1, DHODH, CD70, SMUG1, CBS, ACTG2, DDC, GAD1, GALK1, ASS1, GNLY, CYP17A1, CHIT1, CHEK1, CXCL12, ALDOB, MTM1, HYAL1, NTPCR, CARM1, CXCL9, CDKN1A, PRF1, IMPDH1, AZIN1, CLEC4C, TPSAB1, CD274, CD3E, UROC1, GGT6, CD8B, CD209, S100A12, SQLE, CTLA4, AMD1, COQ2, IDO1, PDXK, CXCL10, CYP11A1, QDPR, CD38, ATR, ADSS2, PTGS2, ADPRM, GPD1, GLUD2, PLA2G2D, SELENOP, BCAT1, CALM1, PAPSS2, CTH, LRAT, CDO1, PARP3, CETN2, EOMES, CD19, UBD, CMPK1, UGT2A1, CKMT1B, SPTLC2, DPAGT1, CXCR4, ALAS1, NMT1, PANK1, HLA-DRA, MKNK1, H2AC11, GZMA, ACO1, LIPT2, TDO2, MGAM2, ACAT1, AKR1C2, AKR1B1, XCL2, HLA-B, CD28, ACACB, TWIST1, HLCS, KIR2DL3, SHMT2, SELP, PMM2, AMT, BTLA, MDH2, HSD17B12, GCK, CYP2C9, TP63, ALDH1A2, HK1
Column: thnov10p7002s2.xlsx-S11-Unnamed_2
Caption: Supplementary tables  Click here for additional data file

Genes (154): ACSS3, HK2, ACTA2, NMT2, QDPR, PANK3, KRT14, PLD4, ADAM12, PDXP, LIPT1, GZMB, EME1, XCL1, GALT, AHR, CMPK2, GAD2, LAG3, WNT7B, DHFR, TPK1, TAT, CD274, IDO2, LSS, UMPS, AADAT, MBD4, GAD1, FDX1, MTRR, BPNT1, DIO2, KIR3DL1, MT-ND3, ACAA2, HLA-C, GPD2, GLUL, ALPI, CXCR2, UGT2A3, ASL, ACLY, PLA2G4A, EARS2, SIRT3, CEACAM3, SLC18A2, OAZ1, GZMA, CS, EVI2B, PIGC, COMT, ALG5, AGXT, NUDT5, GLUD1, AKR1C3, TNFSF14, HSD11B1, CD3G, SCLY, CD84, COQ3, CYP11B1, PMM1, CYCS, BTD, GGT1, ERBB2, ADH1A, BHMT, GAA, CIITA, IL5, CYP3A4, MTMR1, HEXA, MSH6, SPTLC3, UGT2A1, IL4I1, PNMT, SPAM1, POLD3, FOXF1, CLDN4, CHEK2, TAP1, BLVRB, HADH, GALNT17, HLA-B, ADH1B, CD27, ALAS2, MCAT, BCAT2, GOT2, RSAD2, ALDH1A3, ADSS1, PLPP3, B4GALT7, H2BC13, STS, CYP11B2, PTGIS, CKM, ALDOC, POMGNT1, CTLA4, ACAT1, MS4A1, FANCM, HACD2, CXCL9, NEU4, HSD3B7, B3GALT2, LGMN, CALM2, CDKN2A, CSAD, CPA3, AMDHD1, C3, ACAT2, AOC3, GPI, AFMID, PNP, APLF, FCRL3, PLA2G2E, SLC27A1, TCF12, WNT5A, HMGCS1, GSK3A, OPN1LW, DHCR24, VSIR, IFNG, CYP19A1, ALDH3A2, ACO2, CDK6, HLA-DPB1, PTPMT1, IMPDH2
Column: thnov10p7002s2.xlsx-S11-Unnamed_3
Caption: Supplementary tables  Click here for additional data file

Genes (152): AK1, LOXL2, CDH1, HS3ST2, PGM1, FEN1, CALM3, HACD1, CD160, MTMR2, COQ6, CD3E, B4GALT1, GALNT11, GOT2, OGG1, SIRT4, BHMT, CS, CHIT1, CYP17A1, MNDA, PHEX, HKDC1, ACAT2, LGALS9, DDO, ACAD9, GPAM, CHFR, CTLA4, CD40, FDXR, CARM1, CTPS1, CH25H, CSAD, DLD, HLA-DRB3, KIR3DL2, GANC, DHCR7, MDM2, HLA-DRA, GMPS, EPRS1, ZEB1, TYR, EOMES, MS4A4A, CPOX, ACO2, FDX1, HLA-E, B3GALT5, NMRK1, ARG2, HDC, GGT5, HADHA, AHCY, ADH1C, VEGFA, CNDP1, CMPK1, HMGCS2, ERCC8, TNFRSF17, DERA, GPD1, PDCD1, SPARCL1, ADAM19, PIGQ, ITGAM, THTPA, HYAL4, BDH1, FTCD, CTH, UGT2A3, CYP2A6, WARS1, IFIT1, PLA2G3, CX3CR1, OPN1MW, GZMB, B3GALT6, HLA-DMB, PTGS1, TAMM41, BPNT2, CDK7, CD6, CYP51A1, CPS1, CBR1, ASS1, SULT2B1, FAAP24, HEXB, IFNG, KDSR, CYP1B1, AKR1C4, HLA-C, PLPP2, GRHPR, CYP21A2, DOT1L, BANK1, GSK3B, BCAT1, ERCC2, PANK2, OGA, OGDHL, NEU2, MT-ND4, NME4, ALPP, CKMT1A, OAZ2, UGT2B17, H2BC18, AFMID, PTGER4, ADH1B, IL4I1, FASN, GMPPB, RPA4, SLC18A2, FMO1, KYAT3, BCKDHA, TH, GALE, FCAR, EGFR, PHOSPHO2, CES1, ALDH1B1, GBP4, TNFSF14, ALG13, RAD54B, AOC2, PARP1, QDPR, SLC27A4
Column: thnov10p7002s2.xlsx-S11-Unnamed_4
Caption: Supplementary tables  Click here for additional data file

Genes (140): FUT1, ZEB2, AOX1, CTPS2, PAH, CD79A, ALDH7A1, ACO1, CBS, GAMT, TM4SF19, CPS1, BEX3, FDX1, NECTIN3, BTLA, GPAT2, ADH1C, GPD2, ALG14, ADH4, HMGCR, HACD4, OGDH, HYAL3, PPCS, UGP2, CCL5, FBP1, B3GAT3, GATA3, CYP21A2, CXCL9, TWIST2, DMGDH, SUOX, MAOB, CERS2, KMO, ALPG, FMO2, MUTYH, AKR1D1, IFIT3, LIG1, GADL1, KYAT1, XDH, CD40LG, ERCC3, PGM2, MTMR3, TM7SF2, ACADL, HSD17B2, MT-ND4L, SH2D1A, PARP4, SELENOI, UGT2B11, HLA-DRB4, GYG1, TAP1, HDC, CRABP1, BDH2, CKMT2, UGT2B17, PCK2, MCAT, CMPK2, ASNS, GALNT12, G6PC1, CARNS1, TH, IL3RA, GPI, TNFSF9, STAT1, DNMT3B, OPN1SW, SIRT5, DLAT, ITGAX, PLA2G2F, TP53, PIGP, ARG1, TPMT, HPD, VIM, ALAD, CDKN1A, B4GALT2, TPSB2, HLA-DPA1, MEGF9, LAG3, PLA2G2D, OXSM, POLA2, OGT, CNN1, ACOT12, FCRL2, PRXL2B, GZMH, CA13, GGCT, GCK, OAZ3, GSTA5, BHMT2, IL32, NMRK2, RPA4, EBP, HAAO, GLB1, DDB1, GMPPA, SI, QPRT, CDC42, PTGS2, FDXR, FECH, PRF1, GK, CYP7B1, COQ5, HLA-F, BCKDHB, MACROD1, FCGR3B, SLC18A2, GLYCTK, AK2, EHHADH
Column: thnov10p7002s2.xlsx-S11-Unnamed_5
Caption: Supplementary tables  Click here for additional data file

Genes (128): HLA-G, COQ7, CHDH, FUT2, IFNG, TAP2, PYCR1, ECHS1, UGT2B28, PLA2G12A, DLST, DBT, FDX1, MRE11, ADH4, ADH5, KLRB1, TRAT1, HLA-DMA, HMGCL, TNFRSF9, CHPT1, HPGDS, HGD, SELL, MLH1, HEXA, CA1, XDH, CYCS, PGAM1, RBP1, AK3, TXNRD1, DHFR, VIM, GZMK, IDO1, ODC1, GMDS, DHODH, CDKN1B, TWIST1, ACSS1, GUSB, FPR1, KYNU, PRPS1L1, MYLK, GYS1, DLD, MVK, CLEC5A, MACROD2, IFIT2, FEN1, GALNT13, ACAT2, MDH1, HMBS, COL4A1, UGT2B11, ANPEP, VSIR, UGP2, FBP2, MSMO1, SIRT6, CCND1, GK, PIGY, OLAH, PGM1, CXCL11, CRABP2, CKB, MAOA, HSD3B1, CXCL10, PGM3, GSTA2, PTCRA, ADO, HNMT, HSD17B3, NTHL1, CYP7A1, GLS2, TGFBR2, HLA-DRB5, NT5C2, COMT, GATA6, FOLH1, FOXA1, NME6, CNDP2, BLK, MT-ND5, HSD17B1, IL12RB1, B4GALT3, BHMT, DDB2, ERCC4, DDC, PPCDC, FMO5, NIT2, PSAT1, TAGLN, MTR, HAVCR2, NOS1, HACD3, DPM1, MTMR4, FDXR, OPLAH, TNFSF4, GPAT4, TH, ACADM, ALDH9A1, CERS3, GPR15, FDFT1, MYH9
Column: thnov10p7002s2.xlsx-S11-Unnamed_6
Caption: Supplementary tables  Click here for additional data file

Genes (122): MTMR8, GYS2, KLRD1, PMVK, RALGPS2, RPA4, SIGLEC5, GLUD1, MPG, GCDH, GCLC, PGM2, FDXR, CYP26A1, CD14, CCN2, OXSM, SMUG1, CA6, IRF7, FUT3, IL4, SIRT7, CYP27A1, FAXDC2, HSD3B1, ERBB2, COMT, PGAM2, KMO, PTGDS, CEPT1, PAOX, AKR1B1, IDO2, CTNNB1, IDS, ACADS, STAG1, FDPS, TNFSF15, UROS, NQO1, GALNT14, GPNMB, DLST, ADH6, HSD17B2, MSH2, MT-ND6, NLRP12, PRF1, LAIR1, GPAT3, ST3GAL3, AKR1C1, CYP11A1, G6PD, NT5C1A, TXNRD2, TIGIT, GSTA4, POR, NOS2, UGT2B28, ALDH3B1, DPM2, FOLR1, MDH2, TRIM22, NME7, HFE, HSD3B2, PLIN1, AK4, CHDH, CERS6, MRM2, ERCC5, ZEB1, GGT7, ABAT, SPHK1, HEXB, PNOC, MAT2B, TNFRSF4, NME1, ACSS2, HMGCS1, ACAT1, PRPS2, NBN, FAP, ACSL6, PPOX, OARD1, DHFR2, HLA-DRB1, GPT2, RB1, CKMT1B, HAAO, UAP1, AOC1, IRF8, TELO2, ENPP1, FMO3, UGT1A6, ETHE1, ADH5, ITPA, ERCC1, GFUS, TECR, RBP3, GSTZ1, CXCL10, DLD, CXCL13, PLA2G12B
Column: thnov10p7002s2.xlsx-S11-Unnamed_7
Caption: Supplementary tables  Click here for additional data file

Genes (120): NEIL1, HSD3B1, ENPP3, NOS3, RETN, PADI4, MAT2A, PGAM4, SAT1, ACADM, ADH6, CYP26B1, GOT2, MAT1A, GGT6, UAP1L1, FUT9, FPGS, ACSL4, PIGL, TBX21, ZEB2, HEXD, STAR, FPGT, ERCC2, NMRK1, MVD, UGT1A6, NSDHL, CCR2, DDX4, SRD5A1, PLA2G10, MTMR6, IDUA, ST3GAL3, NME2, ACYP1, TNFRSF25, ACADS, GPI, AKR1B10, COL4A1, MCEE, SPIB, MSH3, NEIL2, HSD17B3, PECR, HSD3B2, IRF7, TXNRD3, RDH10, CYP11B1, DOLK, CERS1, CCNE1, POLD1, HAVCR2, CDKN1C, TNFSF18, GSTO2, FAH, CHSY3, STAT1, PGM3, FCRL1, FANCA, CTPS1, UROD, AGPAT1, PLA2G1B, UGT1A4, GALNT16, CES1, MTHFR, CD7, ACSM1, CA7, NT5C1B, PTGES, SRM, PGM1, ADH7, KMO, ACADVL, MPST, GGCX, TYMP, HES1, GCLM, FUT4, HLA-DOA, FOLR2, NDUFS1, ACAA2, GPT, TP63, DPM3, PARG, TIMP2, ACMSD, PSMB9, FMO4, AZIN2, HK3, AK5, GGPS1, ALDH3B2, PSAT1, CTH, KLRK1, FH, CYP8B1, ALDH2, PRPS1, HMGCS2, HADHA, LIG1
Column: thnov10p7002s2.xlsx-S11-Unnamed_8
Caption: Supplementary tables  Click here for additional data file

Genes (118): HSD3B1, PC, PIGW, NT5C, POR, PCCA, SRD5A2, AKR1D1, AKR1A1, APEX2, ACSL1, CXCL10, OGDHL, GZMB, SMS, TNFRSF18, PTGES2, GBP1, MAN2C1, FPGS, TST, PYCR3, ACADM, NNMT, PLA2G2D, BPGM, RFLNB, UGT1A4, UGT1A1, ADH7, MAT2A, SMOX, TNIP3, HSD3B2, GPT, GSTM4, COASY, FANCC, OXCT1, MXRA7, ACYP2, KYAT1, PRF1, TRANK1, NME4, GLS2, MCM2, GALNT15, CIITA, ALG1, H6PD, FCSK, ST3GAL4, ACAT1, PLA2G5, FUT4, SCD, ERCC3, NEIL2, VKORC1, CERS4, ALDH3A2, CYP2C19, TNFSF8, NME3, HVCN1, INMT, HSD17B7, MED1, TYR, ECHS1, ATIC, MTMR7, MAT2B, CYP11B2, AKR1B10, HK1, NDUFS2, ALDH1A3, PARP1, TCL1A, IDI1, UROS, FAAP100, FBXW7, PHKA1, CD68, CA12, NMRK2, ACSM2A, CYP26C1, DNMT1, CES2, EHHADH, ARSB, GNE, CHSY1, IDH1, HMGCR, HADHA, GGT1, CAV1, POLD2, PGM2, SHH, CPOX, CD244, AGMAT, GGH, CDKN2A, RDH11, GBA3, MX2, AGXT, CD33, AGPAT2, PPAT, GSS
Column: thnov10p7002s2.xlsx-S11-Unnamed_9
Caption: Supplementary tables  Click here for additional data file

Genes (116): ECHS1, AGXT2, EHHADH, HK2, AMD1, FANCA, OXCT2, PLA2G2E, PTS, DHRS9, ENOSF1, ALDH3A1, MCM3, VKORC1L1, POR, POLL, PMS2, NDUFS3, UGT2A1, IVD, AKR1B1, CXCR3, GALNT18, E2F3, KMT5C, CERS5, WNT7B, PFKL, HSD3B2, ALDH1B1, SQOR, TNFRSF8, GSTT2, GGT5, GPLD1, NME1, ACSL5, FUT7, PTGS2, AGPAT5, NME4, PHGDH, TKFC, RENBP, CHPF, CYBB, PAPSS2, LAP3, MTR, AKR1C4, PHKA2, GART, NLRC5, PCMT1, BACH2, POLD4, ALG2, ALDH1A1, CD34, PARP10, OGDH, HLA-F, SMOX, MTMR14, NT5M, CDKN2B, ADPGK, EBP, SCD5, UGT1A1, NKG7, PCCB, RDH12, GYS2, IDI2, OTC, UGT1A3, SOCS3, KLRC4, IRS2, PLA2G2A, PTGES3, CA5B, SRD5A3, IDH2, DNMT3A, MSH6, GCSH, ISG20, C11orf96, IL2RG, NNT, NEIL3, ACSM4, CYP17A1, FSTL3, TH, PPOX, SLAMF1, CYP2B6, SRD5A1, GLS, PGM3, MAN2B1, ERCC4, HMGCS1, SMS, ODC1, RBM15, ACSL1, ABO, TIGIT, KYAT3, HPSE, AASDHPPT, HADHA
Column: thnov10p7002s2.xlsx-S11-Unnamed_10
Caption: Supplementary tables  Click here for additional data file

Genes (105): ALDH1A2, PIGM, PEMT, SLC2A4, FABP5, ALG11, PSAT1, KLRC3, CA14, SRM, HLA-DQA1, FANCB, PHKB, ACSL3, CD58, GYS1, BAAT, MLH1, MCM4, POR, SRPK2, ALDH7A1, SPR, NT5C3A, CYP3A5, PLA2G3, ALDH1B1, GK2, AOC3, HADH, RAD51, LCLAT1, POLD1, PI4KA, GSTT1, PLA2G2C, HMGCS1, PPP1CA, UGT2A3, FECH, VNN1, B4GALT3, ASS1, DCT, ECHS1, AKR1A1, HSD17B7, APEX1, CXCL10, MGAT5B, HPSE2, FDPS, ACADSB, CDKN2C, ZEB1, TAP1, NKG7, GLYAT, ACSM5, GLUL, HK3, GCDH, RDH5, GMPS, CHPF2, SLC27A5, HPD, MMUT, NME6, B4GALT1, CAV1, KYNU, SLC1A3, IDH3A, SLC1A4, HMGB1, AKR1C2, CXCL9, GALNTL5, MAN2B2, CYP19A1, NME3, STAR, UGT2B10, ERCC5, IL2RG, HSPB1, PAPSS1, ADAM8, ANPEP, CD38, DHCR24, HADHB, PFKM, PARP11, DNMT3B, SRD5A2, PFAS, NDUFS4, UGT1A3, FADS2, ASAH1, HKDC1, SLAMF1, GGH
Column: thnov10p7002s2.xlsx-S11-Unnamed_11
Caption: Supplementary tables  Click here for additional data file

Genes (100): ERCC6, PI4KB, ASAH2, PFKP, ALDH9A1, PAICS, SEPHS2, GLUD2, HMGCS2, CDKN2D, UGT2B10, PDGFRA, GCK, QDPR, FANCC, TYRP1, HLA-E, RAD51C, NME1-NME2, APEX1, TAP2, PPP1CB, IGFBP3, GALNT10, GYG1, B4GALT2, IDI1, ALG3, MANBA, GGPS1, PBK, RDH8, ACSM3, CXCL17, DSE, HAO2, PTPN7, PARP12, VNN2, MRE11, ACSBG1, COX10, CD2, SC5D, AKR1C3, SLC22A13, SMS, NT5C3B, MAT2A, GOT1, LYPLA2, AWAT1, MBOAT1, LRAT, STAR, PLA2G4E, GSTM3, PLA2G2F, HADHA, PNMT, MCM5, AOC2, IDH3B, B3GALT4, GSTA5, PIGX, DOT1L, IMPDH1, HSD17B10, ALDH1A3, SGSH, GZMB, PSPH, ACAT2, JAKMIP1, ENTPD1, GK, CA9, POLD2, ASL, ELOVL5, APEX2, UGT1A9, HK1, SLC1A5, HIBCH, HLA-DQA2, TDO2, ACSL4, GLDC, CYP1A1, AMACR, UMPS, ACAD8, PHKG1, UGT2B17, ZEB2, NDUFS5, ALDH2, IL1B
Column: thnov10p7002s2.xlsx-S11-Unnamed_12
Caption: Supplementary tables  Click here for additional data file

Genes (96): RAD51B, PI4K2A, ADSS1, ANAPC10, ALG9, MGST1, CYP11B1, PLA2G15, ACSM2B, IL18, ALDH1B1, SEPHS1, ACER2, NT5C1B-RDH14, DHCR7, HLA-DQB1, SLC25A12, PHKG2, ALDH3A2, SLC25A11, NDUFS6, IMPDH2, PSMB9, GTF2H1, IDH3G, ACAT1, ASPA, LIG1, GYG2, FADS1, STS, ACSL5, PARP14, GCAT, PLA2G4A, AMD1, GALNT2, COX15, CCL4, CHST11, ACSBG2, MECR, MCM6, MBOAT2, FANCE, PRMT1, BCAT2, LIG3, MAT2B, UGT2B11, B3GAT1, ALDH2, PGD, FHL1, EHHADH, LBR, UGT2B7, MTHFD1, GPAM, GBP5, DDC, UGT1A9, CD226, GBP4, PLA2G12A, AWAT2, HAO1, PPP1CC, ADSL, CCN1, PIGV, CA3, PDSS1, GOT2, AK9, RBP1, HADHA, PXDC1, GSTA2, ACACA, PTPRC, ACOX2, B4GALT3, GLUD1, MOCS1, MTAP, CXCR6, NPL, RHO, G6PC1, CYP1B1, POLD4, ENGASE, MSH2, HK2, EZH2
Column: thnov10p7002s2.xlsx-S11-Unnamed_13
Caption: Supplementary tables  Click here for additional data file

Genes (94): PPP1R3A, SELPLG, AOC1, GTF2H2, PAICS, MUTYH, JMJD7-PLA2G4B, PSMB8, ACER1, HKDC1, LAG3, CXCR3, ACSM6, PNPT1, DNMT1, ALDH7A1, FUCA1, HYKK, RFC1, NT5E, PPT1, UGT2B7, ACACB, MMAB, ACSL6, CA5A, ELOVL2, HSD17B4, CCL5, MDH1, PPP1CA, DBH, GBE1, NDUFS7, MOCS2, SULT2A1, LIG3, EHHADH, CHST12, GPAT2, PSTK, PRMT5, RBP4, PLA2G12B, ECHS1, BCAT1, MGST3, PARP15, PI4K2B, SULT1E1, CYP21A2, MRI1, ATIC, MCM7, ALDH3A2, PIGN, WNT7B, LIPA, GALNT3, HNMT, SLC25A15, RLBP1, UGT2B28, HLA-DQB2, KLF4, B4GALT4, UGT1A10, B3GAT2, PDSS2, ALDH2, TAT, CD8A, GAMT, FANCF, BCO1, SEMA7A, MTHFD1L, GSTA4, CYP11B2, MAD2L2, CEACAM8, ALG12, CAT, CPS1, RAD51D, ADSS2, AGPAT3, ALAS1, CMAS, SLC25A12, MGP, G6PC2, PGLS, XRCC1
Column: thnov10p7002s2.xlsx-S11-Unnamed_14
Caption: Supplementary tables  Click here for additional data file

Genes (90): UGT1A8, PPP1R3B, ALDH9A1, SLC25A13, CASP8, CYP3A4, ENTPD3, CHST13, PFAS, GNMT, ACOX3, IL4I1, PLA2G4B, SEPSECS, STAG2, PPP1CB, AGPAT4, HMOX1, APRT, DPYD, CD80, PNKP, MTHFD2, MDH2, BCL2A1, FANCG, GBP5, PGM1, DHDDS, CD36, AKR1D1, PARP16, CHST10, GALNT1, FUT9, MLYCD, RFC2, ADSL, ALDH1B1, EPHB3, PNMT, GALNS, PYGL, PHYKPL, UGT1A6, UGT1A10, RDH10, PRMT6, ALG6, GPAT4, ALAS2, SH3PXD2A, PC, G6PC3, EID1, LSS, CXCR6, GTF2H3, PLA2G1B, HLA-DQB3, APIP, SCP2, KLRC2, TAGAP, PIP5K1C, GOT1, FUCA2, ACSM1, CA8, NBN, RPE65, PIGB, NDUFS8, ALDH3A1, CEL, ECHS1, MPG, GSTP1, CYB5R1, NNMT, HADH, GSTO2, GRHPR, MAOB, ACER3, SMOX, PFKM, RAD52, SULT2A1, L2HGDH
Column: thnov10p7002s2.xlsx-S11-Unnamed_15
Caption: Supplementary tables  Click here for additional data file

Genes (85): APLF, DPYS, ENOPH1, GSTM4, MAOB, PLA2G5, SASH3, ACOX1, RNMT, PIP5K1A, AGA, ROCK2, LAMP3, KLRC2, ENTPD8, DEGS1, ACOT8, TAGLN, GAD1, ABAT, UGT1A8, PTTG2, CYP3A43, RPA1, CD2, PARP2, HNMT, ALDH3A2, SOAT2, NMT1, PYGM, ALDH2, RDH16, CHST3, OGT, CYB5R3, PPP1R3C, PPT2, PPP1CC, GNPAT, GOT2, PIPOX, HPD, HMOX2, ACAT2, GLB1, PFKP, ALG8, SLC36A4, FANCL, UGT1A4, CA2, PPAT, PGM2, HADH, GTF2H4, GALNT6, BST1, HLA-DPA1, ALDH7A1, FUT4, MTHFD2L, SCG2, PGP, ATM, COMT, ACSM2A, MAOA, MSMO1, NT5C2, PLA2G4C, CSF1R, GSTM1, MUTYH, PIGF, GPAT3, POLE3, NDUFV1, NUS1, MPC1, RFC3, UGT1A5, AKR1C4, DLAT, CYP1A1
Column: thnov10p7002s2.xlsx-S11-Unnamed_16
Caption: Supplementary tables  Click here for additional data file

Genes (87): ALDH9A1, ELOVL1, AGXT, MARS2, RFC4, ALDH3A2, HSD17B10, PLA2G4D, DST, PMS1, MVD, UGT1A1, KIR2DL4, GBA1, EOGT, GSTM5, GSTT2, NDUFV2, UGT1A5, FUT5, RPA4, ADPRM, GPT2, HSD11B1, GNS, ALDH3B1, ACAT1, NTHL1, GZMH, POLA1, CYP1A2, PLA2G2A, WDR48, IL4I1, NT5C1A, PFKL, TARS3, DLD, ASH1L, DEGS2, PPP1R3A, RIMKLB, CYB5R2, GADD45G, MTHFR, ADI1, UGT2B15, PPP1R3D, IDO1, AGPAT1, ALG10, PYGB, HADHA, CHST7, IL4R, NMT2, LCT, SETDB1, MAOA, ACSM2B, EGR3, PRPS1, MIF, HLA-DRA, GAD2, RPA2, TGFBI, PARP3, MAOB, STRA6, UPB1, BAAT, SHB, PCCA, SOAT1, OGDH, BLVRA, GALNT4, PIGO, IL2RB, CA4, CYP3A5, FNTA, PIP5K1B, ENTPD1, PARP1, SLC5A8
Column: thnov10p7002s2.xlsx-S11-Unnamed_17
Caption: Supplementary tables  Click here for additional data file

Genes (82): MAOA, DOT1L, NDUFV3, CYP2R1, PLA2G4F, ALG10B, TTR, SETD7, GPAA1, FNTB, ALDH3B2, PLA2G2C, POFUT1, PMS2, GREM1, PCCB, HEXA, PPP1R3E, CXCL13, GSTT1, GBA2, OGDHL, KMT5A, RPA3, ALDH3B1, USP1, PLPP1, GALNT9, PIP5KL1, PARP2, MGST2, SLC7A5, DBF4, UGT1A7, OGG1, RFC5, CHST15, GPT, CYP3A7, JUN, MVK, TNS1, CYB5R5, TAT, HLA-DPB1, FBP1, ALDH1B1, SGMS1, KIR2DL4, KYAT3, POLD1, PPP1R3B, BLVRB, GLUL, AOC3, SUV39H2, NFE2L3, FUT6, CANT1, UGT1A3, MTR, LIG1, GLO1, ENPP1, CYP26A1, SLA2, AGPAT2, ITGA5, GADL1, ELOVL2, AGL, RIMKLA, ABAT, ACSM3, UGT2B15, HSD11B2, NT5C1B, CSF3, LALBA, ACAA1, PRPS1L1, PARP4
Column: thnov10p7002s2.xlsx-S11-Unnamed_18
Caption: Supplementary tables  Click here for additional data file

Genes (73): MTRR, GRHPR, ALDH1A3, NSDHL, ACSM4, GSTA1, ENPP3, GSTM3, NT5C, PIGK, RCE1, FERMT2, RPA1, POLE, TNFSF12, SHMT2, PLA2G4E, OCRL, PPP1R3C, KYAT1, TNFRSF9, ALDH3B2, GTF2H5, FBP2, ALDH5A1, ALDH7A1, EHMT2, UST, CYP27B1, PLPP3, GALNT7, PC, UGT2B10, CCL3L3, UGT2B4, PARP3, PRPS2, ELOVL3, ACAA2, ECHDC1, POFUT2, NDUFA1, CSF2, UBE2T, UGT2A1, FOLH1, HEXB, FUT7, IL4I1, POLD2, AOC3, GPD1, CYB5R4, PLA2G6, COL4A2, STT3A, CYP26B1, ENTPD4, UGT1A7, CYP7A1, AKR1C1, GNLY, B4GALT1, PARP6, AOC2, AGPAT5, SGMS2, HCST, YWHAQ, AMY1C, ACOT4, TPM1, BLM
Column: thnov10p7002s2.xlsx-S11-Unnamed_19
Caption: Supplementary tables  Click here for additional data file

Genes (73): LCLAT1, POLE, CXCL8, NT5M, ARHGAP9, PPP1R3D, DNMT1, ACY1, FANCI, UGT2B4, NDUFA2, TAF9, ALDH9A1, UGT2A2, ACSS1, RBKS, ATR, AOC2, PLPP2, HAGH, ENTPD5, GLDC, ELOVL4, UGT1A9, PARP8, ST3GAL6, ALDH1A3, ANGPT2, TNC, CHEK1, HMGCS1, GPD1L, PLA2G4A, CYP26C1, GSTM2, NUDT12, EHMT1, MAT1A, LAG3, CHST14, PLB1, CYP24A1, CYP7B1, MGMT, B4GALT2, PFKFB1, ZMPSTE24, SMPD1, HADHB, ASPA, MGST1, STT3B, GALNT8, PMVK, HK3, RPA2, POLE3, SLFN12L, AMY2A, MCEE, PIGS, NR4A1, PCK1, SARDH, DTL, MFNG, AADAT, ALDH3A1, INPP5B, UGT2A3, SSBP1, ACOT2, SHMT1
Column: thnov10p7002s2.xlsx-S11-Unnamed_20
Caption: Supplementary tables  Click here for additional data file

Genes (73): MIOX, CHEK2, POLB, GSTA3, GLDC, PCCA, PTPRC, CYBRD1, CYP2A13, ABHD14A-ACY1, SMPD2, AMT, ACOT1, RPA3, PC, ST8SIA1, KMT2A, UGT2A2, CCL2, FDX1, BRCA2, MAT2A, PCK2, PLAAT3, RGN, NT5C3A, UGT2B17, UGT2B7, SC5D, MBOAT1, RAD51, ALKBH2, EXTL2, RPN1, INPP5E, KLRC4, GAD1, PFKFB2, HAGHL, PPP1R3E, DNMT3A, NKG7, CARNS1, LFNG, ENTPD6, AMY1A, E2F7, MMUT, SULT1E1, ICMT, ALDOA, POC1B-GALNT4, NDUFA3, JMJD7-PLA2G4B, GLA, PARP9, HMGCS2, KRIT1, CNDP1, MGST3, ACSS2, ELOVL5, TPH2, SHMT1, MMP9, PIGT, LPIN1, ALDH3B1, FANCD2, EXTL1, ALDH3A1, HK1, POLE2
Column: thnov10p7002s2.xlsx-S11-Unnamed_21
Caption: Supplementary tables  Click here for additional data file

Genes (73): SOAT1, MBOAT2, B3GNT2, RFNG, SSBP1, AMY2B, RAD51C, ALOX15, RGN, RPE, CTPS1, GSTO1, HK2, CYSLTR1, UGT2B11, EXTL3, UGDH, LDHA, DNMT3B, DPYD, COXFA4, CNDP2, AKR1B1, SUCLG1, CYBB, MAT2B, HMGCL, ALDOB, GSTP1, POLE3, ALKBH3, SMPD3, HSD17B1, PYGB, RPN2, SHMT2, RNF146, ACOT7, KMT2D, PTGS1, POLD1, GAD2, FDXR, LPIN3, UGT1A10, PLA2G4B, TNF, SLC2A3, PRIM1, PCCB, ALDH3B2, TPH1, BRCA2, PIGU, DLD, PDHA1, PFKFB3, CARNMT1, ADM2, ACSS3, SYNJ1, CYP2A6, AMT, CREBBP, NT5C3B, ELOVL6, TOP3A, KLRC1, LTBP1, C1GALT1, GATM, FADS2, PCYOX1
Column: thnov10p7002s2.xlsx-S11-Unnamed_22
Caption: Supplementary tables  Click here for additional data file

Genes (74): DLD, HKDC1, EXO1, PTGS2, ELOVL7, SUCLG2, ALDH1A3, GSTM1, C1GALT1C1, ST6GAL1, CD38, POLD1, AHCYL2, CYP1A2, SYNJ2, CPT1A, SMPD4, TIPARP, B4GAT1, UGP2, CTPS2, PDHA2, PALB2, RPIA, SLC19A1, GAMT, CXCL12, UGT2B28, KMT2C, HMGCLL1, DAD1, MCEE, PRF1, GADD45A, TSPAN7, TDP1, SLA2, SQLE, HSD17B2, PYGL, DPYS, LPIN2, POLD2, EXTL1, BAAT, CYP2A7, CNDP2, COXFA4L2, CARNS1, ACOX3, PLA2G4C, ABAT, PFKFB4, RUFY4, HSD11B1, FGF10, AMY1B, PRIM2, AKR1B10, NT5C1B-RDH14, AGPAT3, UGT1A8, ALDH2, MRM2, ZNF367, ALDOC, XRCC2, RAD51B, GCSH, LDHAL6A, PGAP1, DDC, ACTG2, GSTT2B
Column: thnov10p7002s2.xlsx-S11-Unnamed_23
Caption: Supplementary tables  Click here for additional data file

Genes (72): MMUT, MAOB, NT5E, NDUFA5, AGPAT4, RCC1, HHEX, PIGZ, RAD51C, UGT1A5, POLD2, E2F1, TUSC3, CNDP1, PDHB, BST1, UBD, CYP2C8, ALDH7A1, TNFRSF1A, BPGM, UGT1A6, ACOX1, PIK3CA, TNKS, ENPP7, CYP2B6, SAT2, ALDH3A2, TIGAR, POLR1A, ALDH5A1, NCR1, AKR1A1, SUCLA2, GCNT1, PFKM, TMEM47, POLE4, AHCYL1, MSRB2, LDHAL6B, HSD17B12, ALDH3A1, B3GNT3, GCSH, UPB1, TDP2, PTGES, TAGAP, EXT1, KMT2B, GSTK1, TM7SF2, RAD51D, PYGM, DAO, GSTM5, POLE, CSF1R, XRCC3, TREH, HSD11B2, SLC25A32, HSD17B6, DGKZ, PLA2G4D, TALDO1, AMDHD2, ST6GAL2, OXCT1, CPT1B
Column: thnov10p7002s2.xlsx-S11-Unnamed_24
Caption: Supplementary tables  Click here for additional data file

Genes (66): MGST2, B3GLCT, MSRB3, AHCY, HIBCH, UGT2B15, ADH1A, RAD52, KHK, LDHB, BATF2, CCL5, HYI, PLA2G4F, PGM1, E2F2, PTPN22, ROCK1, EXT2, DGKD, GCNT3, SLC46A1, SDHA, HACD2, CERK, SAT1, DLAT, ALDH1B1, S100A8, HSD17B7, TNKS2, PIGG, CYP2C18, UGT1A4, PTGES2, POLE, PGF, B3GNT4, SERPINE2, POLE2, POLD4, ALDH6A1, GLUD2, MSH2, DDOST, NDUFA6, TKT, PLPP1, CRYL1, DOLK, DPYD, STIL, AGXT2, PNP, HSD17B1, KMT2E, MAOA, PFKP, CPT2, PIK3CD, CYP2C9, HPGDS, RAD51, ACAA1, OXCT2, POLR1B
Column: thnov10p7002s2.xlsx-S11-Unnamed_25
Caption: Supplementary tables  Click here for additional data file

Genes (65): ALDH2, NCOR2, PFKL, PLPP1, S100A9, PIK3CB, PDCD1, PLPP3, SORD, HACD1, GZMA, HSD17B12, MUS81, EPHX1, ADH1B, BCAT2, MTAP, NDUFA7, AACS, RPE, BLM, NDST1, GATM, NSD1, ALDH7A1, UGT1A7, BRCA1, UGT1A1, PGM2, MAOB, HADHA, GLUD1, CYP2C19, TKTL1, GNPDA1, SDHB, POLE2, ALDH1B1, E2F3, PLXDC1, DLD, ANTXR2, GCNT2, MSH3, PLA2G6, ALDH1L2, POLR1H, LDHC, GLYCTK, PTGES3, GCNT4, DOLPP1, LDHAL6A, GPX1, GSTA1, RFC1, DGKI, ITGAL, HPRT1, CRAT, POGLUT1, NEIL3, HSD17B8, HIBADH, ZC3HAV1
Column: thnov10p7002s2.xlsx-S11-Unnamed_26
Caption: Supplementary tables  Click here for additional data file

Genes (65): RFC2, HOGA1, GAMT, TKTL2, EMCN, ATIC, A3GALT2, ALDH3A2, PIK3CG, TGFBR1, BCAT1, POLR1F, LDHAL6B, MOGS, GXYLT1, GNG11, IMPDH1, ENO1, SDHC, BRCA1, ALDH9A1, CYP2B6, PSMB9, PLPP3, MTFMT, HK3, RAD54L, HSD17B2, ALDH4A1, POLE4, CD2, E2F4, ADH1C, ST3GAL1, BDH1, UGT1A3, CBR1, AKR1B1, NDST2, MAOA, NSD2, CCL5, MSH6, DGKA, HACD4, MGAM, PLB1, BRIP1, NDUFA8, LDHD, ALDH6A1, EHHADH, RPEL1, GSTM2, STAT1, PLA2G4A, PLPP2, HSD17B12, CYP2J2, HELLS, CROT, GNPDA2, UGT2B4, NNT, CYP2C8
Column: thnov10p7002s2.xlsx-S11-Unnamed_27
Caption: Supplementary tables  Click here for additional data file

Genes (62): PIPOX, AKR1B10, TAGLN, CTLA4, ST3GAL2, MDH1, NDST3, B3GALNT1, GSTA3, BRCA2, POLD4, E2F5, MGAM2, UGT2B10, GFPT2, AFMID, ALDH1B1, TOP3B, FTCD, SULT2A1, A1BG, GXYLT2, LPIN1, ENO2, CYP2C9, CD53, CHDH, GLYCTK, UGT2A2, PLPP2, ECHS1, NOS1, HK1, GZMB, FAN1, NDUFA9, HACD3, RFC3, ADH7, STAT3, NNMT, MLH1, BDH2, ALDH2, PDCD1, LDHA, IMPDH2, CYP2E1, HSD17B3, CYP1A1, GLUL, CBR3, S1PR1, NSD3, PLAAT3, SDHD, POLR1E, AGXT2, MTHFR, PTEN, XYLB, DGKE
Column: thnov10p7002s2.xlsx-S11-Unnamed_28
Caption: Supplementary tables  Click here for additional data file

Genes (56): MAN1B1, POLR2A, PALB2, LPIN3, SETD1B, STAT5A, SGPP1, TECR, NDST4, SUCLA2, IFI44L, UNG, CYP1A2, GAA, ALDH7A1, CAD, MTR, ACADM, RAD23A, MLH1, GCLC, PMS2, GSTO1, ECSCR, UGT1A9, INPP5D, ALDH2, NME6, ZNF683, NOS2, EP300, ADH4, ALDH3A2, PRXL2B, DGKB, AOX1, AKR1B1, ETFA, HSD17B6, GART, GSTA4, ALDOC, GUSB, HK2, COLGALT1, NCKAP1L, MDH2, NDUFA10, ENO3, GFPT1, IDNK, GBGT1, CYP3A4, LPCAT4, RFC4, LDHB
Column: thnov10p7002s2.xlsx-S11-Unnamed_29
Caption: Supplementary tables  Click here for additional data file

Genes (59): ADH5, SGPP2, GLCE, PMS2, TBXAS1, ORC6, AKR1B10, RPEL1, PLCD3, UXS1, ARG1, GANC, GCLM, ME1, CYP2A6, CD38, RFC5, GSTT2B, CYP3A4, XRCC1, CXCL11, BRIP1, ETFB, BHMT, NME7, SETD1A, SUCLG1, ALDH9A1, MTRR, NOS3, CYP3A5, UGT2B7, ACOT4, CYP3A43, LPIN2, MLYCD, GLS2, DGKH, PKIG, LDHC, RAD23B, KLRK1, MYO1G, ENPP6, ALDOA, MAN1A2, ALDH1B1, INPPL1, MSH4, INMT, HSD17B7, NDUFAB1, HKDC1, MTFMT, POLR2B, A4GALT, COLGALT2, B3GNT6, FBP1
Column: thnov10p7002s2.xlsx-S11-Unnamed_30
Caption: Supplementary tables  Click here for additional data file

Genes (55): PIK3C2G, HS2ST1, GCK, PTGDS, CD3E, ALDH6A1, B4GALT5, ME2, GBP5, SI, HSD17B8, DGKG, CYP2E1, MTHFS, PLOD3, AOX1, MAN1C1, ACOT2, DCXR, SUCLG2, UGT1A10, REV1, POLR2C, NDUFA11, DGKZ, RPA1, DMGDH, GSS, ACAT2, FBP2, ARG2, RFC1, GLA, NME2, SETD2, CYP3A5, ALDOB, NNMT, GLS, MAOA, NEIL1, ORC3, MSH5, ENPP2, SLA2, ALDH7A1, CDA, RAD54L, ADH6, SPHK1, NOS2, GSTK1, ETFDH, CYP3A7, CXCL11
Column: thnov10p7002s2.xlsx-S11-Unnamed_31
Caption: Supplementary tables  Click here for additional data file

Genes (50): ALDH9A1, ACOT1, HADH, POLR2D, DGKD, RFC2, TPO, SPHK2, HPGDS, RPA2, ITGAL, HSD3B1, TPI1, PDHX, ME3, CAVIN1, ITGB2, GPI, CDC26, TYMS, JAKMIP1, CYP3A7-CYP3A51P, CD2, SORD, HS6ST1, SETD3, G6PC1, MAN1A1, CYP3A7, TYMP, MLH3, MBD4, ARG1, RECQL4, CD274, TMEM86B, NDUFA12, PCMT1, PIPOX, HEXA, CYP2F1, ACAT1, REV3L, PIK3C2A, ASMT, DGKQ, NME4, CDO1, UGT1A8, CPS1
Column: thnov10p7002s2.xlsx-S11-Unnamed_32
Caption: Supplementary tables  Click here for additional data file

Genes (47): POLH, CYP2S1, RFC3, SERPINA1, PGM1, DHDH, TKFC, FAM3B, MDC1, CYP2E1, CYP4A11, DGKK, RASGRP1, ACOT7, ABL1, SETD7, OAT, PIK3C2B, MGAT1, DHFR2, HADHA, HS6ST2, UGT1A5, HEXB, GOT1, NME1, SGPL1, DPYD, PMS1, G6PC2, AKR1C3, SARDH, CXCL10, PYHIN1, TLR3, ADH1A, DGKI, NDUFA13, AOX1, CDCA2, PEMT, RPA3, POLR2E, GFPT2, PC, PLD1, HSD3B2
Column: thnov10p7002s2.xlsx-S11-Unnamed_33
Caption: Supplementary tables  Click here for additional data file

Genes (42): AKR1C1, PTGIS, POLI, PBX1, UGT2B15, CDT1, XPC, INPP4A, KMT5A, RFC4, TLR4, GOT2, PLD2, PCK1, POR, ADH1B, UGCG, GALM, SSBP1, PGM2, NME3, CD7, PNMT, G6PC3, MAN2A1, HS6ST3, GFPT1, ALDH2, HADHB, PYCR3, CHPT1, ACSF3, DPYS, POLR2F, CYP4A22, CYP3A4, NDUFB1, CYP1A1, ANAPC13, GNMT, DGKA, FAHD1
Column: thnov10p7002s2.xlsx-S11-Unnamed_34
Caption: Supplementary tables  Click here for additional data file

Paper: PMC7295060 (part 1 of 2)
